Paper: PMC4703543
Source: Rummagene, which extracts columns of genes from supplementary tables. Genes are given as human symbols even where the study used another organism, and not in the table's order.

Column: v1.xml-Table_1-Candidate_Genes_Within_or_Near_CNV
Genes (12): ADAM22, ADM, ADRA1B, APP, CDH13, DSCAM, EDN1, KIF7, NTRK2, PRKCE, PRRX1, TRIM71
